Gene lists read by software from the paper's tables and supplementary files (Rummagene). Names were converted to human gene symbols, whatever the organism studied; row order is not kept.

Genes (12): MT-ND6, MT-ND4, MT-ND3, MT-ATP8, MT-CO2, MT-CO3, MT-ND5, MT-CO1, MT-ND1, MT-ND4L, MT-ND2, MT-ATP6
Column: bsr-40-bsr20203379.nxml--Gene_Region

Paper: PMC7736627
